Paper: PMC9978113
Gene lists read by software from the paper's tables and supplementary files (Rummagene). Names were converted to human gene symbols, whatever the organism studied; row order is not kept.

Column: Table_5.XLSX-EC_VS_CTL-Table_S5_Expression_of_KDM_family; Table_5.XLSX-LR_EC_VS_EC-name
Caption: Click here for additional data file
Genes (15): KDM4C, KDM5A, KDM6A, KDM2A, KDM5C, KDM3B, KDM7A, KDM4B, KDM8, KDM2B, KDM1A, KDM1B, KDM6B, KDM5B, KDM3A
